Gene lists read by software from the paper's tables and supplementary files (Rummagene). Names were converted to human gene symbols, whatever the organism studied; row order is not kept.

Genes (6): PECAM1, IL6, MRC1, CD86, GAPDH, IL10
Column: 12951_2026_4787_MOESM1_ESM.docx-0-Target_gene

Paper: PMC13660328
